Gene lists read by software from the paper's tables and supplementary files (Rummagene). Names were converted to human gene symbols, whatever the organism studied; row order is not kept.

Genes (1739): FXYD2, MLC1, BLM, SLC11A1, CRYBB1, CASQ2, ERCC3, HSPB8, SOD3, STAT1, PSTPIP1, CEMIP, PLG, INVS, SRC, CTH, CRYM, VPS13B, CD3G, AMELX, AMACR, ITGB2, KL, SALL4, CDAN1, GLDC, PHYH, TYMP, CARTPT, TBX4, SOX2, AMPD1, AMHR2, PPP2R2B, CDC73, FANCF, DYM, CD3D, NUP214, BMP15, DLD, CYB5R3, ABCD1, AANAT, TNNT3, PER2, TAAR6, NGF, PCCB, PPOX, ROBO3, USH2A, MYO6, GABRB3, VHL, SSX2, PROC, BBS7, KIF5A, DAD1, MET, PPM1D, GM2A, RGR, PRKCA, CNGA1, DCX, THBD, PINK1, CLCNKA, MPZ, LMNA, TRIM33, ARX, SLC6A14, SCNN1G, LDHB, ZMYM2, PLOD2, IL4R, CILP, REN, HLA-B, OPHN1, BCKDHA, OPN1MW, FGB, CYP1B1, FOXO1, INSR, SNAP29, ATP6V1B1, COL6A2, HSD11B1, SNCB, SAT1, MRTFA, KRT81, MTR, TTF1, PRPF8, GCNT2, CRIPTO3, SGCB, PEX12, ASPM, RAG2, GPHN, PEX26, TBX22, NLGN3, AFP, MVK, MC4R, KRT86, CNBP, PEX5, KIT, MS4A2, KCNMA1, FKRP, PEX13, SLC2A1, BCL10, RP9, SYCP3, MFN2, ITGA7, TCN2, TDP1, FUCA1, PC, PQBP1, ALOXE3, CRYAA, ASS1, HSPD1, TBX1, TYR, ALDOA, PRKCG, JAK2, XBP1, SLC5A2, ITGA2B, SLC5A1, PTPN22, CDS1, TOR1A, CTLA4, RAD54L, C1S, SOX10, PKD2, ACTG1, RECQL4, TRPC6, PMP22, SCO2, STK11, MYF6, USP26, IGF1, ACTN4, SPINK1, ITGB4, VWF, COL4A5, PEX14, AMH, RUNX2, DLG5, MC2R, UGT1A1, OFD1, CAPN3, DNASE1, CRYAB, HMGCL, PSAP, CTSC, ADAMTS2, HOXA11, FUT2, NQO1, TACSTD2, VPS13A, LRP5, LRAT, CHRNA1, ALOX5, KRT6B, LAMA3, COL4A6, COL17A1, ALDH3A2, GNRHR, PNP, TGFBR1, ACTN3, LDHA, MASTL, GHRL, HADH, GCM2, PCM1, COL1A1, NTRK1, SRD5A2, MAML2, MGAT2, COMT, EGR2, GCLM, C1QTNF5, TTR, IKBKG, PRCC, NAGLU, FLNB, FGA, MYBPC3, PMS2, MBL2, CHIT1, OPA3, DPM1, CD40LG, UPB1, RBBP8, HSD17B4, MSTN, NR3C1, UROD, COL18A1, ALPL, ACVRL1, IGLL1, MYO3A, ETHE1, ABCC9, CYP11B2, F5, PTPRC, TP53, USF1, RPS19, FAH, BPGM, MKKS, CUBN, MSR1, SGSH, NTRK2, DCC, APOA5, BCR, NR4A3, LHB, ING1, CLCN7, HMGA2, ADD1, AXIN1, SMO, CD40, PEX19, ACAN, HMBS, OPCML, DRD5, AIRE, ALAD, GBE1, PPP1R3A, EDARADD, RNASEL, CRBN, CHAT, ACADVL, EPHB2, MTTP, TMC6, PHKA1, HSD3B7, PDCD1, CD209, CPN1, TCOF1, DBH, NPC1, COG7, VSX1, CACNA1C, P2RY12, GPR143, LRRK2, TLR4, AVPR2, LEP, BCL7A, WNK4, LAMB3, RYR2, BUB1B, IFNG, NIPBL, APP, MOCS2, CAPN10, MMP1, CD151, GALK1, XG, ATCAY, FAAH, GRK1, LIPA, DSG1, PSPH, OTOF, PTF1A, MCC, FGFR3, LMBR1, HOXA13, GCH1, EMX2, LEMD3, COLQ, ALB, DPYS, TAP2, CNGB3, ABCA3, EPHX2, SSX1, TBX3, PRPH, TNFSF4, SNCA, MMAA, PHF11, TFE3, TAL1, RHD, NDUFV2, FXN, FZD4, COL6A3, ADGRV1, ALG6, COX15, FOXE1, POLG, ROM1, CCM2, HMCN1, CDSN, HK1, ARL11, RGS9, ITIH4, ATP1A3, XDH, IL7R, HEXB, NRTN, NOS2, FECH, GLRA1, TSHB, AKT2, RLBP1, ACVR1B, PYGM, PLN, SMARCB1, POMC, HGD, AGPAT2, TBP, LEFTY2, EYA4, GBA1, CDKN2A, GJB2, TFAP2B, ABCB7, CNGB1, SPR, FBP1, DES, MAOA, ARG1, IL1RAPL1, SAG, AGA, HTT, POMGNT1, PARK7, ITM2B, ABCD3, USH1C, MAPK8IP1, FANCE, KDR, TNFRSF13B, KRT6A, ATP7B, SLC26A4, TPH2, GP1BA, CHD7, RELN, B3GALNT1, NOS1, WWOX, HBG2, NAGS, BCOR, ITGA6, CACNA1F, KRIT1, PRKAR1A, BMPR1A, GALC, SCGB3A2, MCPH1, PHOX2A, SLC25A13, TPP1, LYST, GCK, SHANK3, FOXP2, SRY, GHRHR, EIF2B2, SQSTM1, PPP2R1B, RASA1, DUOX2, PMS1, DMGDH, TIMP3, CLN3, TAS2R38, TCIRG1, RAB7A, ECE1, PAH, KLK4, ERCC5, CALCR, COCH, ESR1, IDUA, ADSL, NBN, KCNQ2, OCRL, SYN2, ANOS1, CSTB, SUMF1, ANK1, COL9A3, NLGN4X, SFTPC, ALG3, VEGFA, H6PD, IQCB1, TAT, NR3C2, LITAF, TP63, SHOX, SOX9, GATA1, COL1A2, CRLF1, TRHR, GAA, RAI1, ERBB2, DNM2, AK1, SLC4A4, GK, SLC7A9, GATA4, SMS, ABCG5, GRHPR, NOTCH3, SLC2A2, CCR5, APBB2, MDM2, GLB1, MALT1, MLLT10, PEX2, PAFAH1B1, LIPI, GDNF, OPN1SW, PAPSS2, COL10A1, PDGFRA, TSC1, TTPA, PCBD1, SYN1, DLL3, CRB1, ALAS2, KRT14, CLCN5, ABCB11, PTCH1, AVP, BTD, EVC, RAG1, PLA2G2A, SCN1A, ABCB1, MED13L, KRT17, CPO, NPR2, CLCN1, ARL6, SLC3A1, AMT, GDF5, SOX3, ACTC1, MRAP, ENG, RAP1GDS1, TSHR, PEPD, MSH2, GAMT, HOXD10, GLMN, UBE3A, RDH5, FGF10, TNNT2, MEF2A, SLC26A5, GALT, FGD1, POU4F3, GNPTG, FKTN, PEX7, ABCA1, EBP, KCNE1, RPE65, CYP2C19, MCCC1, XK, FDXACB1, G6PD, LTA, ATXN2, CTNNB1, CYP19A1, GNS, PRPH2, MXI1, PROS1, NODAL, MYH9, ALG2, NOD2, MITF, TSC2, PROM1, TNFRSF11A, PDGFRL, NEU1, IMPDH1, MTHFD1, GNAI2, TAL2, APOC2, PKLR, GNE, MPDU1, CPAP, PLAG1, CCL5, HOXD4, IL2RG, HFE, ELP1, PAX8, GCGR, SERPINA1, ERCC8, P2RX7, LRRC8A, ICAM4, MMAB, HPS4, HP, DBT, PKP2, CCND1, HNMT, PIGA, KRT5, MCCC2, RXFP2, RAC2, RAB3GAP1, APOE, BLMH, GLRB, AR, HJV, GCSH, PML, IL12RB1, GATM, PDE6B, CPT2, SLC7A7, RBP4, PDCD10, GRHL2, TRPS1, CLINT1, SLC22A12, ACADM, HPD, NR0B2, ALG8, RNF139, KCNJ2, UCP3, FTL, ADRB2, PEX10, MTRR, MSX2, WT1, AQP1, RP1, FANCG, B4GALT7, GYS2, COL7A1, PITX3, TPM2, TNNI3, MIF, AAAS, HMGCR, GDI1, FOXC2, TAPBP, SLC5A5, RHO, TNNI2, RNF6, CTSA, EFEMP1, EPOR, THRB, EDA, CPS1, RAB27A, HRG, PEX16, PHF6, ECEL1, MPLKIP, FGF23, IVD, NIPA1, ADAMTS13, OCA2, SDHD, CD3E, PABPN1, GMPS, JAK3, NSD3, AGRP, GALE, L1CAM, TULP1, GATA3, VLDLR, ZIC3, TH, RRAS2, CDH3, CYP21A2, NDUFS6, SERPINA7, LGI1, PDGFRB, ARSA, SLC12A3, PTCH2, BBS1, FANCM, FCGR2A, GALNT3, ABCC6, GABRG2, CYP11B1, LAMP2, EXT2, LIG4, OAS1, PDE4D, LEPR, AKR1C2, THRA, LIM2, NOS3, FOXL2, FBXW4, MLPH, DSPP, ABO, PRX, AKAP10, F13A1, CCR2, RB1, ABHD5, C8B, DRD2, IL13, MEFV, MYOT, PRKCSH, TLR5, EPB41, GJB3, KHK, DSG4, CA4, BTNL2, TGIF1, SGCA, LHX3, GPC3, HYAL1, RYR1, NDUFS4, MYCN, GABBR2, PKP1, EP300, NRAS, HAMP, MLYCD, SLC16A2, CHEK2, HEXA, MGP, PAX7, KLF6, PAX2, MANBA, PCDH15, ANK2, APTX, TPO, F7, HPS3, ENAM, KEL, TGFBI, ITPA, CHST6, BSCL2, AFF2, IRS1, IFNGR1, SLURP1, MR1, PRPS1, NDUFS7, NECTIN1, ADAMTS10, OTOA, SGCE, SLC14A1, ATM, PRPF3, BBS5, RDH12, BDNF, PEX1, SDHB, CFC1, TNNT1, FBLN1, PTPRJ, SLC25A15, HSD11B2, MPI, CYBA, HAVCR1, CA2, KNG1, FBN2, BEST1, PTH1R, COL6A1, BRCA2, PAX9, MYLK2, A2M, SBF2, SPG21, GNAT2, CEBPE, MATN3, COL4A4, TBCE, FMR1, TYRP1, PHGDH, ASPA, GABRA1, HADHB, LCT, PPT1, LGALS2, NPHS1, TMIE, ARSB, UCP2, MYH8, SLC6A4, AGGF1, CD8A, CYLD, PRG4, C1QC, KRT13, FANCD2, TWNK, MYO1A, DRD4, NSD1, MCFD2, UNG, ERCC4, EDN3, EMD, PFKM, PITX2, CD44, NFKBIA, EIF2AK3, MCOLN1, COL4A1, GP9, HOXA1, COL3A1, MSH3, MAT1A, GCLC, BRAF, TTN, DMPK, ZBTB16, B4GALT1, SLC25A20, AHI1, COL5A1, GJB4, ATXN7, HLCS, OSTM1, SMAD4, SLC37A4, ADRB3, COL9A1, USP9Y, SPART, SLC17A5, PHKB, WNK1, GLO1, PPARGC1A, MLH1, MIP, PHKA2, SBDS, CDK5RAP2, MTM1, NDUFS3, TRIM24, AASS, CLRN1, KCNE2, MC3R, APOA1, CDKL5, CHRNE, GLI3, NT5C3A, EPM2A, LHCGR, KCNJ1, PGK1, CYP4V2, APOC3, GNAT1, PSEN2, MTHFR, EGFR, ACSL6, TSPYL1, PLOD1, GUSB, TWIST1, SERPING1, ETFB, CASP12, CTDP1, SUMO4, MYOC, CYP2C9, BCAM, CYP17A1, NCF1, MID1, IGBP1, SEC63, SNRPN, PTGDR, NEB, BAAT, CDKN1C, CRYGC, DNAH11, SCN1B, ALDH6A1, SLC12A1, ATXN3, GC, HSPB1, CLDN1, SH2D1A, SETX, KRT1, ECM1, CYP2D7, TOP2A, PON2, CYP7B1, TNFRSF10B, DHCR7, CDH23, DSP, ARSL, PGAM2, CACNB4, ATXN10, APOA2, COL8A2, ACADS, KCNMB1, SOX18, MMP3, TG, CD59, CDH1, RTN4R, ERCC6, GUCA1A, RAPSN, IFNGR2, HBA2, NPHP1, MANF, LAMB2, CLN5, SLC19A3, IL6, ACAT1, TNFRSF11B, ADAR, SLC6A8, SLC39A4, ASPSCR1, PYGL, TK2, TALDO1, CHRNA4, TNNC1, TNFRSF1A, HSD17B10, SERPINI1, WAS, AGTR2, ZNF41, SIX6, ESCO2, ACSL4, XPC, CX3CR1, SALL1, KCNQ4, ATL1, HNF4A, EYA1, CRX, COL2A1, CHRND, VKORC1, TPI1, BSG, POU3F4, ALOX5AP, PPARA, XPNPEP2, GDAP1, HRAS, DPYD, TPM1, ODC1, NDRG1, PHEX, SF1, EPX, PADI4, DTNA, KCNQ1, TFR2, CASP8, DLC1, GSDME, SLC26A3, KRT16, POLH, CFH, FLT4, PDGFB, F11, ZAP70, KLK1, HMOX1, CHRNB2, TMPRSS3, MERTK, NSMF, C1QB, MYC, SDHC, TREM2, ANTXR2, HPS6, FLT3, LMX1B, SGCG, DTNBP1, SAR1B, PRF1, TJP2, CBFB, ABCA4, ALG1, SCO1, NKX2-5, PSEN1, JPH3, SIM1, SLC67A1, HNF1A, IL12B, FCGR1A, FOXN1, LRPPRC, CAT, PAX6, NEUROD1, EIF2B1, MLLT11, PTS, SPTB, MAPT, ARHGAP26, LCAT, LAMC2, LAMA2, PDE6A, ADRA2C, FSHB, USH1G, MINPP1, PLEKHG4, MESP2, CACNA1A, FSHR, INS, PKHD1, MAP3K8, CRYBB2, ADCY10, PHOX2B, BCKDHB, PTPN11, APOH, NLRP3, NDN, ANO5, RAD54B, SMAD1, CACNA1S, GJA3, DDC, HPS5, NAT2, CFP, NHLRC1, SCGB1A1, EDNRA, GCDH, KISS1R, FTH1, COX10, ME2, TMPRSS15, EPHX1, CLCN2, EIF2B4, KRT12, CPT1A, SLC25A22, MOCS1, GFM1, CCN6, SLC35C1, AQP2, MSX1, SLC6A19, FUT1, FREM2, UMOD, KRT10, VCP, FCGR2B, MLH3, CD2AP, HBG1, BMPR2, KRT2, KRT4, PTGIS, CDK4, KLKB1, STAT5B, NPHP4, GPI, SMN2, SLC11A2, KRT8, SSTR5, GTF2H5, TIMM8A, PRPF31, GPD2, ATPAF2, CFI, IGF1R, SDHA, HR, SLC26A2, DNAI1, SPG7, CASR, HLA-DQB1, ABCC8, FANCL, SLC10A2, PEX6, CETP, DNAAF4, CHIC2, CAV3, GNMT, CLDN16, GJA1, KDM5C, VAPB, SPTLC1, SERPINA10, C6, ARFGEF2, FERMT1, IHH, OAT, L2HGDH, KRAS, HBB, ACE, COL11A1, CSF1R, ZIC2, MEN1, CERKL, NF1, KIF21A, NSDHL, GSN, ESPN, KRT18, IL1RN, OPA1, AMPD3, KCNE3, FANCB, IGFALS, STOX1, KIAA0319, TMC8, CYP27A1, FOXC1, SLC25A19, PRKAG2, AMN, SERPINF2, SOD1, ABL1, GP1BB, MECP2, STRC, HSD3B2, LARGE1, EVC2, MYH14, F8, SERPIND1, MMP2, EFNB1, PTPN1, SNCAIP, PAXIP1, NDUFS2, GJB6, SUOX, HLA-DRB1, UNC13D, HOXD13, ACVR2B, EFHC1, FBLN5, NRL, PDHB, TRIM32, ACADSB, EDNRB, PTPN12, HMGCS2, APRT, TBXA2R, PMM2, ZFHX3, MASP2, FUT3, PEX3, WNT3, CYP11A1, PTH, SLC22A4, MSH6, MRE11, CNGA3, COL9A2, PHB1, LHX4, ZMPSTE24, RS1, F10, P2RX1, FGFR1, MYH6, CREBBP, NDUFV1, A4GALT, BCHE, PCCA, ELAC2, ARHGEF12, XRCC3, BBS2, NR2E3, EIF2B3, HSF4, HCRT, C9, NR0B1, CTNS, KCNA1, ATP2B2, D2HGDH, ATP1A2, AGTR1, RFXANK, POR, MYH7, CHST3, PROP1, C1QA, TRIM37, BCL2, GLA, TF, MTMR2, SMN1, UCHL1, PLA2G7, ICAM1, ATP2A2, RPGRIP1, MYL3, ANKH, ELANE, SFTPB, CFD, SC5D, ACTA1, ATN1, CIITA, RET, GOLGA5, HBD, C4A, CR1, NPSR1, FANCC, FTCD, CTSK, MECOM, DIAPH2, FRZB, NIPAL4, SURF1, SLC22A5, MYO5A, NR4A2, DHH, AGXT, HESX1, SCN9A, VDR, ARHGEF6, PKD1, VPS33B, KCNJ11, IL2RA, TCAP, ATXN1, NCF2, DHCR24, GGCX, SPINK5, ABCB4, HSPG2, ALDH18A1, GUCY2D, MAN2B1, ALDH5A1, ART4, NCOA4, LDLR, DLG3, OPRM1, UMPS, GFI1, SOST, GJA8, MMUT, GHR, PPP1R17, HLA-DPB1, BRIP1, AXIN2, SPTA1, NF2, NPC2, CSF2RB, WNT4, AGT, MYL2, OPN1LW, RHCE, DDIT3, F2, PPARG, CYP3A5, XPA, PHKG2, ITGB3, ALDH2, AQP3, PNPT1, ATP2C1, CRYGD, COL5A2, IGF2, SLC19A2, RAD51, FLNA, CYP27B1, TERT, HPRT1, CLN8, NPC1L1, AHCY, WFS1, PIK3CA, CXCR4, GNAS, BSND, SCN4A, EDAR, HPS1, SERPINC1, NUMA1, NPHS2, LDLRAP1, UROS, AGL, ZNF365, PRSS12, NOG, SUCLA2, ASPN, HAL, LIFR, SCN5A, FSCN2, TKT, EIF2B5, ST3GAL5, ABAT, LIG1, FAS, IL10, ASAH1, PAX3, PLP1, ADRB1, PDHA1, PAK3, F9, THPO, CALCA, EWSR1, FTSJ1, MPO, JRK, FGFR4, DPAGT1, GJC2, AICDA, NHS, DYSF, OLR1, NFKBIL1, YWHAE, UCP1, IRS2, IRF6, ABCC2, POMT1, BAX, MYO7A, SLC17A2, SI, BLNK, GH1, CD36, AIPL1, TECTA, ATRX, TYROBP, KRT3, KCNH2, TNF, SERPINA3, ALDH4A1, TOP1, KRT9, JUP, QDPR, FKBP5, FH, FANCA, FGF14, FRAS1, GNB3, COL4A3, TNXB, SH3BP2, C7, POU6F2, ALMS1, FMO3, G6PC1, TSPAN7, DLX3, PRODH, SGCD, TMC1, CST3, CHM, HS1BP3, IRF4, SCN2A, RFXAP, GAN, NPHP3, ARHGEF10, TTC8, MOGS, RETN, ALX4, TGFB1, C4B, LIPC, ELOVL4, LYZ, TBX5, ATP2A1, IGF2R, F12, MYO15A, GSS, NPM1, CUL7, BARD1, OPTN, FBN1, GLUD1, LMAN1, ROR2, KCNQ3, CEBPA, ADGRG1, CRYBA1, ICOS, ENO3, NDUFS1, NDUFS8, ALS2, SIX3, TPMT, PRNP, RFX5, CBS, DAZL, CD55, ETFA, DISC1, PUS1, MYH2, TRPM6, LPL, FCGR3A, GALNS, SCNN1B, SLC6A2, VSX2, MNX1, TGM1, ACHE, DMD, DIAPH1, IDS, BFSP2, ZNF81, GYPA, TGFBR2, RPIA, OXCT1, IL1B, POU1F1, APC, PCSK9, COL11A2, ARNT, FASLG, CLN6, WHRN, SLC4A1, SELENON, ALG12, OGG1, RHAG, CASP10, NDP, GJB1, ENPP1, BBS4, CYP2R1, RP2, LBR, NEFH, SPAST, TPM3, NAGA, EPB42, PON1, EXT1, APOB, ADA, SLC2A4, SLC40A1, RPGR, PTEN, BTK, NYX, GYPC, LPP, ATP8B1, NEFL, CSRP3, FOXE3, IKZF1, SELP, ALDOB, CLCNKB, LPA, UTP4, DCLRE1C, DDB2, MPL, HTR2A, IRF1, ATIC, GABRA2, MAD1L1, PCSK1, RUNX1, F13B, CYP2A6, ALOX12B, CYBB, TEK, FGG, DCTN1, PRKN, BCS1L, KIF1B, SMPD1, SHH, IGHMBP2, JAG1, ABCA12, CRELD1, COMP, LZTS1, HNF1B, IRAK4, MN1, DMBT1, HADHA, BRCA1, PANK2, CRTC1, ETFDH, UQCRB, GLI2, PLAU, PLEC, BMPR1B, ABCG8, CFTR, AGPS, SOS1, GNPTAB, FOXP3, CXCL12, CHRNB1, SFTPA1, ATP6V0A4, MCM6, HSD17B3, MUTYH, RPS6KA3, DNMT3B, SNAI2, GNPAT, FUT6, CYB5A, DGUOK, FLCN, KIFBP, RB1CC1, TRA, TSG101, SLC25A4, AP3B1, FGFR2, C3, ACADL, SUFU, SCNN1A, CP, C2, WRN, SLC12A6, KERA, STAR, DNAH5, AUH, STS, SACS, ZFPM2, OTC, BUB1, GFAP, DPP3, PDX1, CLDN14, ERCC2, SMARCAL1, ELN
Column: msb201129-s2.xls-Suppl_File1-Disease_gene
Caption: Supplementary Tables Supplementary Files 1–6

Genes (972): BBOX1, CPT2, MRPL30, ACADL, COX7C, ALDH4A1, ARG2, PAK5, TIMMDC1, MRPL34, FASTKD2, DMAC2L, ALDH1L1, NDUFAF4, FXN, ADCK5, IARS2, BID, MICOS10, MRPL20, PPM1K, NDUFB9, TOMM40, ETFA, MRPL35, RAB24, PTCD3, MLYCD, MPV17L2, NDUFS2, MRPL45, COQ10B, MARS2, GFM2, COX16, PISD, DHODH, MRPL24, HTRA2, NARS1, SFXN1, TDRKH, PRDX3, NDUFA13, POLG2, MRPS21, PDK4, QRSL1, CYP27A1, QDPR, CISD1, ATP5F1B, COMTD1, HDDC2, MRPS33, DGUOK, CYB5R2, DHX29, NUDT8, GUF1, MRPS14, OSGEPL1, MCUR1, PMPCB, GPX1, NAXE, PEX11B, C1QBP, MRPS23, TIMM17B, RNASEH1, ABCD3, NDUFA3, ACOT9, PHB1, FOXRED1, TRMT10C, HMGCL, ACO2, LYRM7, LAP3, ACADSB, MRPS18B, SLC25A4, CPT1B, MTHFD2L, HK2, PDHB, RSAD1, SLC25A20, OAT, SECISBP2, MPST, MTFMT, MRPL49, COQ4, ADO, CYP11B2, MRPS18C, SLC25A16, SPR, SSBP1, MRPL42, GADD45GIP1, COX8A, KGD4, FDX1, KIF1B, RHOA, FAM162A, UQCRFS1, RARS1, SDSL, COQ7, MRPL3, TIMM9, AKAP1, SLC25A5, SLC25A44, MT-CO3, RIDA, FDPS, FARS2, MRPS15, TRAP1, ABCA9, CRY1, AURKAIP1, KYNU, GRPEL1, MICU1, TAP1, FPGS, SARDH, PXMP2, BLOC1S1, CYP24A1, CPT1A, MRPL32, ECHDC3, MRPS31, FITM2, PTRH2, MICOS13, SDHB, DNAJC30, PRDX6, MRPL33, SLC25A31, SLC16A1, ATP5MC2, RAB11A, GLDC, FIS1, MRM2, IVD, ABAT, RAB1B, MRPL16, TOMM40L, SCCPDH, NDUFB2, PDK3, YME1L1, GATM, IREB2, MRPL48, MRPL43, ACAD9, PDP1, MRRF, AS3MT, UQCRB, SFXN5, ACSL4, NDUFAF7, MRM3, TFAM, TMEM160, EEFSEC, COX7A2, MT-ND4, COXFA4, SLC25A42, LIAS, NT5C, TOMM70, SLC25A1, SFXN4, LETMD1, NFS1, HINT2, OGDHL, ECH1, DIABLO, AASS, C6orf136, SLC25A12, OXSM, SLC25A26, SND1, ACAA2, ECI1, MSRA, MOBP, MMAB, COXFA4L3, ACYP2, DNAJC15, MPV17, NDUFA9, NUDT13, HSCB, NAGS, LETM1, NDUFA5, MRPL1, HSDL2, GMPPB, CYC1, PTCD2, SLC25A13, IDH1, SURF1, DAP3, ACSL1, MRPL13, AGXT2, HSD3B1, MRPS2, HAGH, MTRF1, ABHD11, MIX23, GPD1, NT5M, DHRS1, RPL34, DCAKD, CHCHD4, GSTK1, ADSL, GATD3, DELE1, BCL2, TXNRD2, GPX4, MTIF3, COQ6, TWNK, SOD2, APEX2, MTHFD1, REXO2, PRICKLE4, AGR2, DDX28, OMA1, ACADVL, SLC25A3, BCKDK, CHDH, PMPCA, ALDH18A1, CCDC90B, ABHD10, HK3, MRPL54, NDUFS3, TXN2, ATP5MG, CPS1, PRELID1, ETFB, OPA1, MRPS34, UQCR10, COX7A1, CPOX, NDUFB11, PARS2, SDHD, PIGY, SLC25A40, AK2, COX14, COX15, MTARC2, DECR1, TMEM70, SLC25A35, TXNRD1, ATPAF2, ATP5MC1, ARMC1, OPA3, IMMT, ALDH6A1, NME2, TIMM10, GK, NUDT19, PDP2, NDUFA10, NLN, LIPT1, SUGCT, MTCH2, DGLUCY, SCO1, ACO1, MRPL46, GPT2, DRG2, IMMP2L, MTPAP, CCDC136, MTRES1, BAX, NDUFS6, PHB2, MMUT, VDAC3, UQCRH, VAMP1, SDHAF4, MTG2, RFK, KRT5, NDUFA1, OTC, TMEM65, UCP1, SARS2, ATP5MF, NNT, CHCHD2, MRPL57, HSPD1, HARS2, SUCLG2, TFB2M, NME1, SIRT5, CYCS, NDUFA2, HK1, GSR, GRPEL2, CKMT1B, SLC25A18, MT-ATP6, SLC25A32, SOD1, NDUFB5, RAB11B, MAT2B, RHOT2, HIBADH, MIEF1, COX7B, TIMM8A, PRDX2, PNPT1, RPL35A, TIMM10B, ACAT1, ATAD1, MYL10, PRSS35, MRPL36, SLC25A10, MECR, CLPB, AADAT, SLC25A21, BCKDHB, CCT7, NUBPL, ENDOG, MT-ND2, NT5C3A, LDHD, DEPP1, MTCH1, NDUFAF3, PDK1, TMEM11, HSD17B4, HIGD2A, SUOX, RAB3D, NDUFB6, SLC25A33, TST, TK2, MRPS24, MTX2, MTO1, ACOT13, TRMU, MT-ND6, NDUFA8, COX6B1, MRPL51, BOLA1, TRMT2B, BAD, NIPSNAP1, NIPSNAP3B, LYRM1, PITRM1, TCIRG1, ACAD11, HIGD1A, POLRMT, CLYBL, HMGCS2, PDSS1, FMC1, GTPBP3, NDUFAF2, COQ2, SLC22A4, UQCRC2, COX4I1, DHRS4, SFXN2, TIMM50, NIPSNAP3A, ABCF2, MT-CO2, PRELID3A, L2HGDH, PINK1, FH, ME2, MAVS, ELN, GRSF1, FDXR, CA5A, PRODH, ATAD3A, PACRG, SPTLC2, FASTK, PCCA, GCAT, RPS14, MIPEP, AIFM1, SLIRP, SERHL2, MT-CO1, FECH, RAB5IF, SDHC, FASN, GNG5, GLYAT, NDUFB4, GHITM, ATP10D, GLRX, PARL, SLC25A34, AMT, CTPS2, PRDX1, HIBCH, SUPV3L1, FUNDC2, EXOG, SLC25A43, NDUFAF6, MUTYH, CROT, LRPPRC, UQCRQ, HADH, GATB, MRPS26, SCP2, MRPS7, ATP5MC3, MFN2, DLD, MRPL53, SLC25A46, ABCD2, FAHD1, OXCT1, YARS2, ATP5IF1, MRPL22, AMACR, MIMS1, HADHA, RPL10A, CRAT, HADHB, SLC25A24, RAB4B, ATP5F1E, TMTC1, PRXL2A, CHCHD7, ADCK1, SLC25A39, CLPP, NDUFAB1, GLUD1, NDUFB10, MRPL9, PANK2, SLC25A30, AGPS, ETFRF1, HSD17B10, SLC25A6, COX6A2, COX11, MRPL44, PRODH2, PLPBP, MSRB2, HSPA9, NDUFA6, AKR7A2, SNPH, STOML2, ATP5F1C, NDUFS5, DNAJC11, ECI2, SUCLG1, HSDL1, COX18, GLRX2, COA6, SLC25A47, ECHS1, IDH3A, ZBED5, TXN, SLC25A27, MRPL2, SLC25A15, TATDN3, DLST, ATP5PO, IDE, MGME1, ATIC, COX17, ACOX3, MRPS25, CKMT2, MRPS11, UNG, PCCB, PTGR3, MPC2, ME3, TOP1MT, PRDX5, NEU4, CHCHD3, HSPE1, MCCC1, MTG1, NARS2, SLC25A28, DARS2, UQCR11, TFB1M, CCDC51, ABCB6, MRPL4, ATP5F1A, COX5A, MTRF1L, OXA1L, HSD17B8, NDUFS8, SHMT2, COX6B2, RMND1, COQ8B, SUCLA2, NLRX1, SLC30A6, ASAH2, ISOC2, PDHX, MCCC2, MTERF1, TIMM44, ADCK2, HCCS, TOMM22, COQ3, TSHZ3, ALDH2, UQCC1, GPD2, RPS15A, LARS2, GLRX5, HEMK1, MRPS27, ALKBH7, LDHB, TIMM17A, COX5B, ARMC10, MTHFD1L, MRPL52, SLC25A19, ACLY, IDH3B, UCP2, MRPS10, PSTK, SDHA, CTU1, TARS2, MRPL27, PDHA2, IDH3G, NRDC, PTGES2, DMGDH, NDUFC1, NOA1, ME1, IBA57, MT-ND5, MTERF2, MDH2, RAB35, METAP1D, POLG, AGMAT, LACTB, OGDH, BCS1L, ACSL5, MRPL40, HOGA1, ALDH1L2, OXNAD1, TMEM126A, TIMM8B, APOOL, PGS1, TSPO, CHAT, PCBD2, TRNT1, DNAJC27, SLC25A51, COQ10A, SDHAF3, VAMP8, TUFM, ATP5PB, HSPB7, ALDH3A2, MRPL15, UQCRC1, RHOT1, DNAJC4, MTERF3, PDSS2, PC, CS, MRPL19, RMDN3, OCIAD1, PDHA1, YBEY, NFXL1, MT-ND1, ISCA2, ACSM3, ACADS, ALDH5A1, NDUFS7, PHYKPL, GFER, MRPL37, PPOX, MRS2, MRPS16, COQ5, NME1-NME2, SLC25A14, THG1L, EMC2, AFG3L2, NDUFV3, MPC1, RAB8B, MRPL41, COMT, NDUFA7, COX10, AGK, IQCE, PDK2, DLAT, METTL17, NDUFA12, MT-CYB, PLGRKT, ABCB8, MRPS17, TIMM13, TTC19, PHYH, CLPX, ACSM1, TOMM20, TRIT1, MTARC1, RARS2, MRPL58, CBR4, THEM5, LYRM2, TACO1, SLC25A25, ACAT2, MTX1, CYB5R1, GFM1, PLA2G15, MRPS35, CERK, EHHADH, MRPS5, DDAH1, DCAF5, MTIF2, SLC25A23, EARS2, PPA2, RPUSD4, MT-ND4L, DNAJA3, TAMM41, RMDN1, ADHFE1, PTS, CA5B, ABCD1, COX7A2L, NDUFB7, MRPS9, COX8C, CYP11A1, TIMM21, CKMT1A, SLC25A29, PCK2, AGPAT5, NIF3L1, ETFDH, NDUFV2, NDUFAF1, NDUFS1, NUDT2, VARS2, ATP5F1D, NDUFC2, GLS, MAOA, NDUFV1, ACSS1, MTHFD2, AGXT, PNKD, TOMM7, MUL1, AARS2, DUS2, COX4I2, MRPS6, MRPL11, NIT1, MCEE, CHCHD10, NME6, AKAP10, DHTKD1, BCAT1, CYP11B1, RTN4IP1, GPAM, SLC25A22, MRPL38, ALAS1, ATPAF1, RIPOR3, NME3, CPT1C, MT-ND3, HAO2, THEM4, MAOB, SLC25A36, NDUFB3, MRPL21, IDH2, AFG1L, MTFR1, PTGR2, NIPSNAP2, TRIAP1, MRPL55, FAHD2A, GCDH, COQ9, GLOD4, EFHD1, PPIF, PDPR, COA8, MRPS28, RCC1L, MICU2, GALC, ABCB10, BAK1, UQCC2, ATAD3B, ACP6, PPTC7, AUH, GLS2, PARK7, BCKDHA, DACT2, MTHFS, LAMTOR5, HDHD5, NME4, TOMM34, ODAD2, BCAT2, WARS2, SAMM50, SFXN3, COX6A1, GOT2, ABCC12, NFU1, BCL2L13, MRPL14, AIFM2, DUT, ATP5PD, ECSIT, MRPL17, CLIC4, TIMM22, FKBP8, MT-ATP8, DUSP26, BPHL, ATP5PF, ELAC2, AIFM3, ATP5ME, COQ8A, MMACHC, ACADM, CRLS1, ISCU, SPG7, ACAD10, TMEM186, UCP3, VDAC1, LDHAL6B, OGG1, TSFM, RAB32, RAB11FIP5, ACAD8, ACACA, CHCHD1, MRPL47, ALAS2, MRPL10, GK2, SMDT1, OXR1, TMEM143, BDH1, LDHA, LONP1, AK3, MRPS12, VDAC2, POLDIP2, UXS1, SLC25A37, ACAA1, NDUFA11, MRPS30, SLC25A2, NCOA4, ATP5MK, PTRH1, MCAT, ETHE1, ALDH9A1, IDI1, MRPS22, NTHL1, MRPL12, NDUFB8, NDUFS4, TMEM14C, TCAIM, MTFP1, FTH1, MTCP1, COX20, ACOT2, FTMT, COX6C, ALDH7A1, LYRM4, MRPL28, MCU, MFN1, MRPL23, CYP27B1, MRPL39, DBT, ALDH1B1, GTPBP8, ROMO1, MRPS18A, MRM1, ISCA1, MRPL18, RDH14, ANKRD26, LACTB2, SLC25A11, CASP8, FASTKD4, PHYHIPL, MDH1, GLYCTK, KARS1, SIRT3, SHMT1, ACACB, CYB5B, SQOR, RILP, PYCR1, RDH13, MRPL50, SPRYD4, STAR
Column: msb201129-s2.xls-Suppl_File4-Gene_symbol
Caption: Supplementary Tables Supplementary Files 1–6

Genes (203): AGXT, ITGA2B, UGT1A1, SLC3A1, ABCB4, BEST1, MPO, PITX2, MYC, DICER1, RECQL4, DCLRE1C, TBX1, NOTCH1, ASS1, ARHGEF12, HEXA, BARD1, NDN, CTH, SF3B2, DNAH11, HMBS, ABCC2, PSEN1, PEX1, MR1, ARX, GUCY2D, PANK2, SNCA, PHYH, PRNP, SLC6A19, FHL1, GLA, EGR2, ABCA12, SLITRK1, SLC5A2, BMPR2, ABCD1, GNPTAB, AASS, ACTN4, ACVR1, RB1, CSTB, IDUA, PRKAG2, OPA1, ARSA, BCKDHA, PABPN1, GP1BA, MSX1, CYP3A5, GJA1, TWIST1, PRKCSH, HLA-B, SATB2, HMGA2, GABRA2, SCN4A, ENG, OPN1MW, RP1, GNAS, GALT, ZNF365, APOB, HAL, TBP, POLG, AR, ACADM, IL13, ELANE, EVC2, PLP1, KRT3, NF2, FLT4, SAG, LPL, HGD, MAT1A, MSH2, KCNE3, CYP1B1, DMPK, SLC34A2, NEU1, IFNG, FBN1, RET, FST, STK11, KRT86, UBIAD1, TGM1, HLA-DQA1, ATL1, RAI1, JAK2, HSPG2, GNAQ, NPHP1, AVP, PKD1, COL9A3, ABCA1, MC4R, STAT3, GAA, SLC22A4, FMR1, PYGM, CCND1, AXIN1, RDH5, GALC, FOXC2, CTNND2, ATP7B, SMN1, DRD5, LMNB2, FANCA, RYR1, AMN, MAPT, F5, DCXR, JAG1, CLCN2, FGF10, CYP11B1, ASL, SARDH, CCL26, RSPO4, COL8A2, KCNJ11, PTH1R, ARL11, LMNA, RASA1, PPOX, KRAS, NLRP7, FGFR2, TIA1, ABCC8, CTNS, CHM, ABCA4, CALCR, FGB, DMD, BCR, ZIC4, RBM8A, SAR1B, PEX26, COCH, MEFV, ELN, ACADS, CNGB1, SH3BP2, F12, MYF6, SERPING1, HPRT1, SLC22A5, INSL3, ATM, AGTR1, PAX6, IL6, LOXL1, YWHAE, RUNX2, THPO, TERT, CLN3, TGFB1, WAS, CLCN1, ELP1, GBE1, PKHD1, BCS1L, CD40LG, GLO1, FGFR3, TNFRSF13B, ACKR4, TKT, CNBP, CTLA4
Column: msb201129-s2.xls-Suppl_File6-Associated_gene_symbol
Caption: Supplementary Tables Supplementary Files 1–6

Paper: PMC3130560
